Paper: PMC8378143 (part 2 of 3)
Gene lists read by software from the paper's tables and supplementary files (Rummagene). Names were converted to human gene symbols, whatever the organism studied; row order is not kept.

Column: NIHMS1731913-supplement-Suppl_data_in_Excel.xlsx-Ciliated-Unnamed_0
Caption: secretory airway epithelial cells; macrophages; and mesenchymal, endothelial and lymphatic endothelial cells (figure 1a, **supplementary material**)
Genes (1612): MORF4L2, HSPA12A, DMD, PLEKHG7, PLAAT2, TMEM121, TMEM190, POFUT2, LMO2, PPP1R14C, S100A10, HIBADH, DRC9, SERPINB6, IER2, OCEL1, ARHGEF28, AIG1, PRR29, CEP43, TMEM67, UBL3, TMBIM6, CIMIP1, NDFIP2, LRRIQ1, MARCHF10, NDUFA13, NDUFS6, TMPRSS3, CLIP1, IK, MTX1, NFIA, AK8, AKR7A2, DPY19L2, FARP1, DRC11, SYAP1, CHCHD6, RAMP1, TP53INP1, ZNF599, GRAMD1C, PRPS1, WDR13, RSRC2, CKB, KIAA0232, SLC44A4, IFT172, AGBL2, SORBS2, SLC35A3, ABHD11, PPP1R42, ABI1, DYNC2LI1, GRAMD2B, TTLL9, CIPC, IFT81, DYNLRB2, ABCC5, ZNF487, SDHC, ST8SIA4, ENO4, NCS1, IFT38, WDPCP, IFT20, STX2, SLAIN2, PLPPR3, ALDH3A1, NPHP1, NQO1, KCNH3, CNTD1, MT-ND6, SYTL2, SPAG17, UPF3A, SLC35A2, GLB1L, EVA1C, ATP2A2, IL7, CIMIP6, MFSD6, DNPH1, DNAI7, TTC29, HSPE1, SH3BGRL, AHSA1, STK33, PGM2L1, RAB11A, ATXN2, ITGB8, NME9, ALOX15, DEUP1, RUVBL1, RSPH14, BTBD1, TBCA, TSPAN6, HSPH1, NDUFAF3, CHST9, LRP11, CTBP2, CLDN4, AK9, AKAP14, PDLIM1, DSTN, TMEM59, ODF2, CCDC13, CFAP46, SNW1, SPATA6, MYL6, DZIP1, DAPP1, C21orf58, PRMT8, BPTF, SPATA18, CENPM, NUDT4, CCL15, MORN1, CXXC4, WLS, MT1E, PKM, BLOC1S1, CFAP96, SAA4, KIAA0825, CCDC66, SEMA3C, B2M, PLEKHA5, TNNT3, C5orf15, MORN2, CEP41, UQCR11, PFDN5, SMARCA2, PDCD6, ARX, PRPF6, TRMT1L, USP51, PSMC1, ACAP1, SFI1, KNDC1, CDKN2D, MT2A, DTX3, CHURC1, IQCK, SATB1, CFAP53, RSPH4A, JKAMP, CLDN16, SPACA9, TUBA1A, SPON2, CHORDC1, JADE1, SEM1, PRRG4, DPP7, HMGN5, SERPINB1, TTC21A, PIERCE2, PTOV1, LIMK2, CALM3, KATNAL2, KATNIP, CEP164, SAA1, TRIP13, COX6A1, JAG1, MORN5, ZNHIT1, MAP4K4, AKAP9, CIBAR2, TP73, ERICH3, PKIB, ZC2HC1A, PPP1CB, DRC7, SLC20A2, PLAC8, SMIM8, RAB4A, C20orf96, CYGB, STOML3, ANXA2, CCDC39, BHLHE41, CCDC30, DLEC1, PSMB9, ARL4A, ERLN, CFAP300, SPATA4, C12orf76, GTF2H5, ARHGAP42, ROPN1L, CD164L2, EHBP1L1, PPP1R7, UBL5, NHLRC4, ADGB, SPAG6, CHCHD2, SRGAP3, ANKRD65, ATF7IP2, CLU, COX6B1, KIF9, GBP1, GOLM1, ESPN, RETREG1, METTL27, IL5RA, PAIP2B, PBX1, MARCKS, HIGD2A, PSIP1, CFAP70, GSTA2, ALDH1A1, LIMS1, NAP1L4, TLE5, MRPS21, CLMN, POU2AF3, CDKL1, CCDC60, APOD, DDX5, DRC3, LGALS3, MINDY4, NIT2, KATNB1, TOGARAM1, RALGDS, CCT7, EFCAB11, ARMC3, ACSBG1, ARHGAP18, SLFN5, UFC1, HNRNPF, CENPS, PPID, HNRNPM, FHOD3, C9orf72, DYNLT4, GTF2A2, SCGB2A1, MTF1, CYTH2, RPS27L, TMEM123, HES4, PTMA, TMT1A, PEX6, SRGAP1, GAS7, ENPP5, SUGT1, ETNK1, SRP9, BLCAP, LRBA, CCDC148, EVL, GALK2, IFT43, LRRC71, CPEB4, FSIP1, DNAH9, ATP5IF1, GON7, HSPA1B, CFAP52, FAIM, C22orf23, BBIP1, OSBPL3, CAP2, RBM43, ODAD3, CEP95, YBX3, LZTFL1, DNAJC12, EID2B, PNMA1, EYA1, FXYD1, CBY1, CCT4, FSTL1, CCDC170, ERICH5, C5AR1, C8orf34, MAPK10, PPP1R15A, PTPRN2, MUC4, SLC16A5, ALMS1, LRRIQ3, ENKD1, ADD3, COQ8B, ATP5ME, DUSP14, CIAO2B, LRRC46, MAP1LC3A, DNAH12, RPP38, ARMH2, ARB2A, CLDN8, IDS, LBH, SLC22A4, TRNAU1AP, MYL12B, CELSR1, LCA5, STOX1, RNF130, NT5DC1, DRC5, ATP6V1D, USP43, EAPP, SHOC2, CYB561, PCYT2, POLD2, DRC8, ROMO1, ERCC1, PHIP, VDAC3, CDC42, PSD3, REV3L, DAW1, CDC5L, TYMP, PPP4R3B, CFAP91, HYDIN, IQSEC1, MAML2, VPS25, HSP90B1, LDLRAD1, CIBAR1, CCDC74A, GSN, MDH1, UGCG, FTH1, EZR, IARS2, RHPN2, CMIP, IFT140, GLIS3, MAPK8IP1, RPAP3, CDC16, DNAL4, CMTM4, FAM107B, CNPY3, SLC38A6, ZCRB1, DZANK1, LRRC10B, NSMCE1, NANS, LRRC34, DCTN3, LCA5L, PET100, NEK1, CC2D2A, ACTR6, PAPOLA, PLAAT4, LRIG1, NOP56, CCDC157, WFS1, CHST12, NDUFB7, FBXO36, DNAAF8, IFT88, NDUFAB1, WASHC2A, DIXDC1, AZIN1, DNAJB13, PRDX3, WEE1, KIFAP3, BANF1, CFLAR, IFI6, SERF2, MUC15, MACROH2A1, AP4M1, CCDC88C, WDR27, MT-CO1, CES2, MEIS2, UBE2H, GRIN3B, ITGA2, UGDH, SPATA33, LIAT1, MNAT1, MUC12, SAFB, SAXO6, MYG1, SPATA13, CACYBP, PRKAR1A, STYXL1, ANKRD66, TMEM14B, CRACDL, MRPL40, C16orf46, MORF4L1, MGST3, GIPR, ETV6, SPPL2B, KAZN, BORCS7, B9D1, CIB1, GJB7, GPR135, PWWP2B, CFAP69, CHCHD10, SLITRK6, UBB, SYS1, LRRC4, RSPH9, SAP30, BCAS3, COX7B, DHRS7B, CABCOCO1, RIBC1, CFAP410, MAP6, UNC119B, NEK11, TMF1, FABP6, DYNLRB1, PRP4K, UBXN11, ARL13B, SAMHD1, C6orf52, LITAF, H2AJ, SYNE1, CETN2, NUDT14, NOVA1, BBS4, EP400, CLTA, LKAAEAR1, FOCAD, IFT54, CFAP276, C11orf58, SELENOH, ZNF264, TDRP, DGKH, SPAG7, FBXO15, TMEM218, DHX57, PKIG, EFCAB12, DNAH11, CAPS2, PSMD4, COQ4, FANCF, STRBP, CROCC, NWD1, MAGIX, EFCAB7, IQCH, MS4A8, CFDP1, ANKRD13D, SHANK2, MED25, OMG, CPLANE1, SOD1, ERGIC3, ABHD2, BICDL2, CCT3, CATIP, SPTBN1, APP, LRRC23, PRMT2, XRRA1, ANKFN1, MPC2, MDH1B, BUD31, TULP3, CGN, WDR45B, ELK3, DHX40, ACTN1, RSPH3, CCDC81, CFAP210, MIA2, SKP1, JUN, C10orf95, NR2F2, UBN2, ANKRD42, TEKT4, LDLRAD4, MUC16, EFCAB6, AHI1, DCDC2, HAGH, NSUN7, ZFYVE16, ATXN7L3B, PSMB1, TRIM2, FOXC1, STK36, LRRC26, DRC12, REC8, UBXN10, PPIL6, TBC1D8, ANKRD45, HHLA2, CFAP36, PCDH17, RRAGA, DNAI3, GSTA3, SQLE, TNRC6B, LYRM7, PDK4, CFAP45, ARLN, CFH, NDUFA8, DNAI2, SAMD15, ZFP36, MT-ND4, GNA14, FOXJ1, CERKL, CBX5, CNIH2, DYNC2I2, NDUFS5, LRP2BP, TUBB4B, GAPVD1, MICOS10, GALNS, CHST6, TMEM176B, CDC14A, JHY, VGLL4, B3GNT5, GCC2, CCT2, MT-CO2, SMKR1, CCDC191, CLIC6, GABARAPL2, MAPK15, MSH3, MLF1, TTLL10, COA3, KIF6, CCDC187, TFF3, CLBA1, EFHC1, WRAP53, NDUFA1, DALRD3, MAP9, SYT8, OFD1, PNKP, NGRN, JOSD2, CEP126, SINHCAF, RSPH10B, SPAG1, COPS6, SPAG8, DPCD, ARMH4, MT-ND5, PER2, HIPK1, TIPE1, SPTAN1, MRPL57, REPIN1, CFAP263, DNAJC10, GOLPH3L, OSCP1, HMGB2, SLC27A2, BORCS8, MT-ND2, RPGR, HSP90AB1, EXTL2, TCTN1, CFAP73, CCP110, CEP78, SLC7A2, DTHD1, MAK, C6orf118, FYB2, GLUL, LRWD1, CIMAP3, TEX26, WDR38, FANK1, BCAS1, TAX1BP1, ROGDI, CLHC1, GPC3, CST6, CFAP206, PIERCE1, BASP1, HES2, MRLN, CAPS, ZNF385A, TMEM98, NAA20, TMEM154, DYRK1B, SSBP3, NARS1, CFAP54, CFAP20, PLCB4, RHOU, IFT74, ISCA1, EIF4G3, ANAPC4, FAM227A, CCDC40, KRT8, MNS1, ATP5MF, WDR90, NEK4, DDAH2, RNF6, BUD23, GDF15, ZNF428, SEC14L4, WDR93, NDUFB3, SMIM22, DNAAF11, PSMB3, ISCA2, FUZ, MISP, EFHB, ODAD4, CFAP58, RGS22, FNDC11, PHTF1, CFAP57, BBOF1, CFAP161, NDUFB2, SPAG16, UBE3D, CTXN1, C12orf75, PIH1D2, FXYD3, SYNE2, NEK10, FHAD1, NSD3, COL21A1, PLSCR1, RIPOR2, SMPD2, DZIP1L, CCDC171, TSPYL4, EPPIN, P4HA2, SOX4, MT1F, SLIRP, CFAP107, KIF3A, CD38, PRUNE2, RANBP1, AGR3, PKD1, CCDC78, HMGB3, SAA2, DNAI1, IGF2BP2, EPB41L4B, MT-ND4L, DYNLL1, WDR31, ZNF106, ZC2HC1C, RBKS, NICOL1, RAB28, KLHDC9, VPS28, DYNLT1, TMEM107, DNER, STAM2, RALB, CCDC146, SAXO4, CWH43, ZNF3, NR2F1, ATP5F1E, SNX7, MORN3, SPATA17, EFHC2, SEC14L1, GDI1, EPHX2, GET1, RB1CC1, HSPA8, ODF2L, SAP18, PERP, TCEA2, CCT5, TUSC2, CYP4X1, ANKZF1, ORMDL2, HECTD1, TMEM68, PARK7, ZMYND10, CRY2, DNAAF4, SLF1, SOX2, C1orf141, CFAP299, CRIP2, VWA3B, PRDX5, SEPTIN7, CFAP119, PRR13, C6, ZNF19, PRR15, GADD45GIP1, POLR2I, TTC21B, RARRES1, HSBP1, SSBP2, ATP9A, ANKUB1, CEP83, VAMP8, CYB5D1, DDR1, CYBA, TEKT2, DNAH5, BRD3OS, DRC4, PPDPF, NME7, NDUFB8, STEAP3, IQANK1, LRRC61, CD24, BAIAP2L1, SLC25A29, RABL2B, CYP4B1, CATSPERD, PFDN6, CEP89, DNAJA1, PGRMC1, ZKSCAN1, SRSF10, MICAL3, LRRFIP1, BCL2L1, DNAAF3, KIF3B, ANXA1, SLC22A23, POMP, KIF21A, BCO2, BICC1, RHPN1, SCPEP1, SIX4, DHRS9, ABITRAM, SPEF1, ORAI2, RBX1, SLC25A24, RSRP1, CHMP2A, PCSK1N, ANKRD26, CDKN1A, AGR2, A1BG, ZNF474, FAM81B, DYDC1, GADD45B, ANKMY1, IFT80, BPHL, DMKN, TMEM131, PAK2, PDIA4, HMGN3, GMNN, RUNDC1, SANBR, LRRC49, SNRPG, SIGIRR, CALM2, PIBF1, DAD1, GCLC, BBS5, MYL12A, SMAP2, ANKRD18A, GNB2, RPS6KA5, HSP90AA1, IQCB1, SPMIP6, SMIM19, PGAP1, USP2, SMYD2, CD4, CCNO, SUMO2, HMGN2, ARL3, VRK3, PSENEN, GPATCH2, CFAP97D2, IFTAP, FBXL13, FBXW9, NDUFA7, CRIP1, DNAH1, WDR54, DAAM1, CIMIP2B, PLEC, PLPP5, RAB31, ST6GALNAC1, FDXR, NDUFB1, AKR1C3, TUBB2A, SLC23A1, FAM221A, ITGB3BP, CCNA1, KRT19, HOATZ, TMEM45B, FGF14, LRRC45, HS3ST6, IGF1R, ARMH1, EFHD2, RABL2A, COL28A1, FIS1, RARRES2, ELF3, FLACC1, DNAH3, NCOA7, HDGF, ADRB1, DYNC2H1, TUSC3, EPB41L4A, CEP162, PIGT, CARS1, DYNLT2B, MAP3K19, KIAA2012, MGMT, HEBP2, RRAD, HIPK3, MYCBPAP, SMIM5, ANKRD37, IFT27, MICU1, SRI, TPRG1L, ATP5F1B, MYCBP, RP1, IGFBP5, H2AC6, CD59, TTLL7, SPART, IFT57, ECI2, MARCHF6, MT-CYB, METRN, NR4A2, SMIM26, INHBB, ANXA7, LRRC43, TMEM231, TUBGCP2, NELFE, CD99, PROM1, MLXIP, ENKUR, ENPP4, RAB11FIP1, KDM1B, LY75, RCAN3, IFT70A, SRCIN1, ETFB, PRSS12, TPGS2, MATCAP2, CLDN3, PLXNB2, TEX9, RAB11FIP4, MED31, AHNAK, MLLT1, TRNP1, COX7A2, TP53BP1, CHCHD5, TSPAN1, KIF19, CIRSR, ARL6, PFN2, SPEF2, TMCO1, CFAP144, STMND1, GLB1L2, ACKR4, PLIN3, TMEM232, SF3B2, IFT122, COBL, GCLM, ZMYND12, CCDC28A, IFT56, CTSS, APOO, SCAMP4, NDUFB5, CCDC125, IFI27, NOL7, MYB, GAS6, C11orf97, CDS1, ZMAT2, JPT2, CASZ1, CES4A, CHD6, MYO1E, SLC2A1, AK7, ZFHX2, DNAJA4, AGBL4, UBXN4, WDR73, CEP128, ESRRG, CFAP74, RHBDD2, NEK5, VSTM2L, HADH, TSTD1, SLFN13, GBP3, GPBP1, DUSP18, HACD4, ODAD1, PSMA5, CES1, ATF3, MT-ND3, LRRC73, ELOB, ICA1L, WFDC2, ALCAM, SPA17, HILPDA, SSBP4, PPP1R16A, SURF2, IL20RA, KCTD12, DNAH6, HSPBP1, PPOX, CNTRL, SUDS3, CXXC5, MEIG1, DSP, HSPA4L, PAIP2, MIPEP, STIP1, CSPP1, KCNN3, MOK, CIMAP1B, VCF2, RBM38, LAMC2, RRM2B, C6orf132, RFX3, TPR, INTU, NDUFA5, SUN1, CCDC34, FOXA1, BTG2, MAPRE3, CEP290, SPATS2L, EVI5, TACSTD2, ANAPC5, TRAK1, SCCPDH, PTPRA, ABCA5, NFE2L2, TTC5, AURKAIP1, WDR49, KLHL32, ZNF609, SIX1, NUDC, ALDH3B1, POU2AF1, RAD9A, UCP2, CFAP126, SEPTIN9, VPS35, ENAH, ACYP1, COPS9, GFM2, STOM, GSTA1, DNAAF10, CP, MPDZ, PPP1R36, TNFRSF19, CROCC2, CERS4, ULK4, P4HTM, SHROOM3, C22orf15, H2BC5, DNAH7, STIM2, NDUFC1, ZC3H6, PRDX1, THADA, RND3, CLGN, PITPNM1, LPAR3, DYNLT5, TSPAN19, ALDH1L1, NDUFA3, C11orf16, AGTRAP, ABI2, KIF2A, MT-ATP6, CFAP47, PTGR1, UPF2, TCP1, IGFBP2, DENND6B, CCDC138, ENDOG, PROSER3, CFAP90, RUNX1, NBEA, DOC2A, UNC93B1, DNAI4, CCT6A, LAMTOR4, RADX, S100A11, RUVBL2, RIBC2, TPPP3, MRPL43, PSCA, NSFL1C, ZNF440, FCF1, TMEM212, GTF2IRD2, ZNF706, TJP3, ZNHIT2, RASAL2, MRPL42, TRIM29, SESN1, MEAF6, CSTB, SNAPC1, RGCC, DCDC1, CCN2, LRTOMT, LRRC18, ANKRD36C, CLXN, GOLM2, CDHR4, PTPRF, STPG1, ZBBX, MAP1B, CIMIP5, CFAP251, LRRC56, TTC12, RALGPS2, IQCE, UBAC1, XRCC1, GAS2L2, ZDHHC1, CDHR3, WDR19, DEGS2, DNAH10, SYTL3, RPA3, CCDC190, PYCR2, MRPL23, EML1, TRIM56, DNAH2, PDLIM4, CCDC181, FSD1L, TTC16, GFOD2, GNAI1, STUB1, CYB5R1, MID1, H3-3A, MKS1, MROH9, EPHX1, TSG101, LEKR1, CFAP221, LYPLA2, BBS9, IFT25, PDE4DIP, NIPSNAP2, KCNE1, PLPP2, OSBPL6, CLIC1, DUSP4, CCDC17, TCTN2, NAAA, PAPSS1, GPR162, CFAP61, VPS13C, ABCA13, CRISP2, PRXL2C, CCNDBP1, ERH, DCDC2B, MSI2, TAGLN2, DRC10, TGIF1, CMTM6, USP10, TM9SF2, SYTL1, WFDC6, COX5B, GPX4, NME5, ATP5MJ, NUCB2, MBP, FAM47E, CCDC82, LRRC74B, CAPSL, FAM161A, IGSF10, HDLBP, IFT22, TSPAN3, HSPA1A, APH1B, ST13, SRP14, IFT46, TTBK2, BAIAP3, RSPH1, PRR7, GSTP1, SFXN3, GNA11, TXN, FTO, MAZ, MDM2, DRC1, SYNGAP1, DYNC2I1, B9D2, IQUB, LMBRD1, VMP1, CEP97, CETN3, SEC14L3, PZP, SPATA6L, UACA, MYH14, TMC4, KRT18, NAT14, SAXO2, PLEKHB1, ATP6AP1, CDKN1C, TOGARAM2, GABARAP, FAM174A, SPCS1, LRRC27, NDUFB10, DNAAF1, COG7, SON, CFAP43, RGS12, CHMP5, OXR1, PLXNB1, PLEKHS1, MCAT, PSMB5, TRMT9B, DERL3, TEKT3, TTLL5, IQGAP2, SMDT1, AKNA, HSPD1, CSTPP1, LXN, CORO7, TMEM234, FLNB, RASGEF1B, CCDC80, YWHAE, FBXL2, C10orf67, ECT2L, ANXA11, TFDP2, AFDN, CCDC180, LMLN, FAM229B, ADA2, ANXA5, CAST, KCNRG, NELL2, ECRG4, ARFIP2, SLC4A8, VWA3A, SLCO3A1, COPRS, DRC2, SCAND1, ZNF273, CCDC33, CACNG6, TTC39C, ADPRS, TLE4, GLT8D1, RHOB, CFAP65, SMPD3, MAP1A, SNTN, NLRP1, FRMPD2, NEIL1, GNG12, ODAD2, GMCL1, CLSTN1, CHCHD1, KPNA3, FUCA1, IFT52, FAM216B, PLTP, EPCAM, PALMD, CFAP77, PCM1, CITED4, CAPN2, ARMC2, RIIAD1, H1-2, ZNF688, RAB36, ANKRD54, KCTD1, PACRG, MYEF2, ASL, DNAJB6, INTS10, PTGES3, C1orf87, PCNX4, AKAP6, YWHAH, KANSL1L, ZSCAN18, PRRT3, DNALI1, HINT1, KTN1, RFX2, RPGRIP1L, DRAM2, APPL2, TSNAXIP1, DNAL1, KHDRBS1, STX7, ADSS2, SELENOW, DYDC2, STING1, NCALD, CEP19, C2orf81, IGFBP7, TMEM138, APOBEC4, TUBA4B, NAP1L1, ISYNA1, CFAP92, SSB, IDH2, PIP, GOLGB1, TEAD1, CALM1, COX17, CTNND1, EFCAB10, TBCB, ATP5MK, APBB1, TEKT1, CCDC160, PIN1, TSGA10, MRPL41, CFAP100, CYSTM1, CCDC74B, CFAP95, CD164, RBM23, DNAAF6, CFAP157, TMC5, ARHGAP39, TUFM, NAT1, C7orf57, MRNIP, XPNPEP3, DZIP3, HSD11B1L, MRPS31, SARAF, MICOS13, DNAAF5, SPATA7, ANXA4, WDR35, CFAP184, SS18, PPP1R2, CFAP44, TMEM254, KIF27, GTF2I, PTPRT, CAMSAP1, PPP4R1, ACO2, CCDC24, H3-3B, COMMD8, EBNA1BP2, PTRH1, HAGHL, HS3ST1, CFAP298, DPY30, CERS6

Column: NIHMS1731913-supplement-Suppl_data_in_Excel.xlsx-Secretory-Unnamed_0
Caption: secretory airway epithelial cells; macrophages; and mesenchymal, endothelial and lymphatic endothelial cells (figure 1a, **supplementary material**)
Genes (306): ERRFI1, OSGIN2, CTSE, CYP4B1, CFH, DHRS3, MIDEAS, BMPR1B, ODF2L, ABCC5, PLK2, GAN, SPINK1, C6orf132, ZNF608, HCAR2, ACTG1, ENC1, RUNX1, VEGFA, MYC, TFF3, ELAPOR1, DNAJB1, GSN, KRT7, ANKRD36C, ICAM1, SSR4, CLDN3, FOLR1, GSTA1, NIBAN1, CXCL8, UGCG, SOCS2, MMP7, GPRC5A, TIMP1, EGR2, KLK10, EPHA2, EID1, UBB, CAVIN2, NECTIN4, FBXO32, ANOS1, PMAIP1, MLLT3, KDR, WWTR1, STEAP4, KRT18, EHD4, RND1, MIDN, APOD, HSP90AA1, MT-ND6, RASD1, CYP2J2, LGALS8, JUP, RHOBTB3, PAWR, ZFP36, RBPJ, NABP1, VMP1, NT5E, LTF, MAGI2, MS4A15, LDAF1, NEDD4L, CCL20, NET1, DUSP4, TACSTD2, DDIT4, STK17B, PON3, TENT5C, EDN1, SIX1, CXCL1, TM4SF1, SPARCL1, S100A16, PDCD4, BCAM, VPS37B, ARHGDIB, YBX3, ERBB2, INPP4B, RPS8, JUNB, CCNL1, CCN1, HSPD1, PDLIM2, SCUBE2, ARL5B, DSP, CCN2, TPM4, ANXA2, AKR1C1, C19orf33, SLC60A1, SNX18, RASSF9, RND3, ABCC3, SERPINF1, LMO7, MUC21, LITAF, ANKRD13A, GRAMD2B, EGR1, RBMS3, PAEP, DAPK1, ARHGAP42, RHOB, SOX4, H4C3, SCGB3A1, SEPTIN9, HSPA5, NFKBIZ, ITPKC, CAV1, CYP2F1, NTM, PABPC1, KLK12, TES, CRYM, RNF39, RHOV, LDLR, TSC22D1, FMO2, SEL1L3, CYB5A, ANXA11, AGR2, CP, PTMA, MAGI3, ZNF217, SYNE2, JUN, LY6E, KLK11, SPINT1, ZNF431, GGT5, PLPP2, ACTB, FOS, TMEM45A, C1orf116, CXCL2, ERBB3, RPL13A, ATP1B1, S100A13, MARCKSL1, GADD45B, CRACR2B, ARL4C, SLC4A7, MUC4, DUSP5, GLUD1, CST3, CX3CL1, ALDH1A1, CD82, SCNN1G, PTGS2, NCKAP5, CYP2A6, RPS19, SOX2, MME, CAV2, HMGB3, CD55, ADAM28, GDF15, PMP22, EFNA1, SMARCC1, CXCL3, PLXNB2, EZR, TSPAN8, FAM133B, TOX3, CPEB4, MGP, ZFP36L1, HSD17B11, ACADSB, RNASE1, YWHAZ, CCND1, ARID5B, TMC5, MCL1, ST6GALNAC1, FOXQ1, SLC44A2, NCOA7, CBR1, EMP1, HNMT, HES4, CEACAM6, ANXA3, SERPING1, HMGN3, PELI1, KRT4, CLIC6, FNBP1, C16orf89, ATF3, AQP5, NR4A1, NFIA, SLC25A37, TRAF4, SDC1, MACC1, PEG10, SAV1, LMNA, WEE1, MET, TRIB1, SCGB3A2, FEZ2, SCD5, GOLM1, TRIM22, MSI2, SLC15A2, SLC39A6, MAFF, HSP90B1, JUND, TRIM2, ELF3, FKBP2, WFDC2, ZC3H12A, HSPA6, HSPA1A, NAMPT, FAT1, FARP1, PHACTR2, KLF6, AGR3, VAMP5, CTSC, FOSB, GRHL1, HSPB1, SCNN1B, CLDN4, TNFAIP2, PIGR, SCGB1A1, TCF7L2, MRPS25, AMOTL2, CLU, CXCL17, IER2, H3-3B, CDK14, FOXA1, TNFSF10, IRF1, AHR, HES1, BTG2, KIAA1217, RAB11FIP1, APP, LGALS3BP, ERP27, H3-3A, SUSD2, PRSS12, PAG1, LCN2, MDK

Column: NIHMS1731913-supplement-Suppl_data_in_Excel.xlsx-Goblet-Unnamed_0
Caption: secretory airway epithelial cells; macrophages; and mesenchymal, endothelial and lymphatic endothelial cells (figure 1a, **supplementary material**)
Genes (308): ABCA13, IQGAP2, CPD, CFB, SAT1, TGM2, BEND5, PODXL, BPIFA1, SCGB3A1, KLK11, ADRA2A, SMIM31, LITAF, CFH, DHRS9, ENTPD5, C19orf33, NFE2L2, TRIM2, ZC3H12A, PDE8B, KLK10, PSCA, CAMK1D, CDC42EP5, FMO2, MUC5AC, EHD4, NPDC1, PRSS23, TFF3, PERP, AQP5, ZFP36L1, TRIM16, GALNT7, LYPD2, GADD45A, CXCL17, TCF4, PDLIM5, SLC31A1, RNF39, FOXN3, TACSTD2, TNFRSF21, SERPINB4, MARCKS, CYP2J2, ADH1C, PIGR, CYBA, ANPEP, CLDN10, ETV6, EDN1, TMC5, LBH, TOX3, NANS, LIMK2, CTSB, NTS, BPIFB1, CYP4B1, TUBB2A, LGALS9, NIBAN1, CD82, HSPB1, PPP1R1A, UPK1B, UGCG, MT1G, APP, GSTA2, AKR1C2, GRAMD2B, RAB11FIP1, RHOBTB3, IGFBP5, CCN2, FUT2, IGFBP3, JUP, MUC5B, SYNGR1, PLEKHA5, SOX9, RIMS1, S100A16, C3, SULT2B1, HMGB3, S100A4, TM4SF1, HNMT, KRT18, MAFF, CTSC, PER2, AGR2, KLF2, CXCL8, ST6GALNAC1, RHOB, BTG2, SIX1, DSP, CCND1, WFDC2, VMO1, ZG16B, PGM2L1, SORD, TMEM150C, CYP2F1, MAGED2, VMP1, SLC4A4, TNFSF10, ST8SIA4, EHF, CCNO, IRS2, UBD, RND3, CRYM, LYN, LMO4, KLF3, ANKRD36C, CHST9, ITPKC, ELF3, GALNT6, TFPI2, HEY1, MUC16, ELAPOR1, IER3, SAA2, CCN1, STK17B, SLC15A2, FOLR1, HSD17B2, TMEM59, PAQR4, EPHA2, UGT2A1, ODF2L, TNFAIP2, CLDN4, INSR, PRR15, FOSB, MT2A, NHERF2, EPS8L1, BMPR1B, S100A2, HES1, KLK12, FCGBP, SCGB1A1, S100A6, DUSP5, MARCKSL1, RHOV, ECE1, UCP2, SOX4, CRACR2B, SCNN1G, SLPI, FAM133B, TSHZ2, TSPAN8, GNE, DDIT4, LMCD1, SAA1, RUNX1, CLU, CCL20, BACE2, PTN, CXCL6, PLK2, PLEKHS1, TMEM45A, ZNF217, WNK2, NUCB2, GSN, FAM3D, MSMB, LCN2, NCOA7, DUSP4, ATF3, AKR1C1, GABRP, ADAM28, S100P, PLAC8, XBP1, ANXA1, ACTG1, HS3ST1, GAPDH, GGT6, EPHX1, HCAR2, GOLM1, BBLN, SPDEF, CYP4X1, KRT8, FYB2, CEACAM6, KLF4, TMPRSS4, STXBP6, KRT7, GLIPR2, GSTA1, CHL1, CXCL1, SPINT2, DUSP2, MYADM, KRT4, NHERF1, SAA4, BCAS1, PLPP2, TIMP1, PDCD4, MUC4, MUCL1, LYZ, ATP12A, CST3, RDH10, MT3, PTPRZ1, CD55, ERN2, PI3, RARRES1, MMP7, ALDH1A1, ST6GAL1, LY6E, LTF, ANXA2, ALDH1A3, LGALS8, CAPN13, FGFBP1, SERPINB3, CP, GLUD1, MDK, SRGAP3, IFI16, TPM4, GPX8, CLCA2, SCNN1B, NRARP, TMEM205, PMAIP1, SLC44A4, RASSF9, ADGRG1, CX3CL1, UAP1, FXYD3, KLF6, CSTA, CRISP3, KRT19, TSPAN1, LGALS3, CXCL3, WEE1, TNFAIP3, DTX2, SOX2, NDRG2, PROM1, STEAP1, ZNF750, CYP2A13, SPINT1, CLDN22, HES4, AHNAK, SSR4, LRRC26, SERPINF1, LYPD6B, NR4A1, KRT17

Column: NIHMS1731913-supplement-Suppl_data_in_Excel.xlsx-Macrophages-Unnamed_0
Caption: secretory airway epithelial cells; macrophages; and mesenchymal, endothelial and lymphatic endothelial cells (figure 1a, **supplementary material**)
Genes (770): FTH1, HEXB, HLA-A, SPN, BLOC1S1, SPNS1, BAX, S100A9, APOL4, MSR1, ATP6AP1, NPL, CTSL, ATP6V1F, GABARAP, QPCT, MCUB, SH3BGRL, TSC22D3, KCTD12, HLA-DRB5, RAC2, CSTA, MYO5A, LHFPL2, ARHGAP18, ARL4A, NDUFA13, IDS, ANXA1, CLN8, CLEC12A, VIM, THBS1, BID, ARID5A, HIPK2, MAP7D1, RHOG, LITAF, HCLS1, RTN3, ABCC3, DSE, IKZF1, ARHGAP30, C1QC, C1QA, PIM1, TNFAIP2, SLC8A1, MX1, NDUFB3, BLOC1S2, GRINA, CAPZA2, NDUFS5, ATP6V1B2, PSME2, IL1A, DNASE2, METRNL, GNAI2, UGP2, HTATIP2, DENND5A, GM2A, LCP2, NDUFB1, RPL36AL, AXL, ICAM2, C1orf162, CD69, ELOB, COTL1, FCGR1A, LACTB, C1QB, HLA-DMA, MCOLN1, GSTK1, SAMHD1, CSF2RA, RNF149, LYAR, B3GNT5, ATP6V0E1, FMNL2, RAC1, CYRIB, HLA-B, TCF7L2, ITIH5, S100A8, TPP1, S100A11, GYPC, ACVRL1, OSCAR, HCST, PLEKHO2, STXBP2, RAB5C, OASL, PSME1, ZNF706, PLSCR1, OSTF1, CLIP4, RAB8A, LTA4H, PPP1R18, LY96, FN1, HMOX1, HDDC2, EGR2, IL2RG, ATP5MK, CSTB, SAMD9L, ITGB2, TMC6, HLA-C, BTK, MKNK1, MYO1F, CD83, BCAP31, NCF4, KLF6, TUBA1B, PRELID1, CDC42, CD4, NTAN1, RPN1, UBE2E2, PCOLCE2, EML4, CORO1C, VAMP8, SLC11A1, UPP1, VPS29, BBLN, SKAP2, FTL, TCN2, VOPP1, IQGAP2, FCGRT, INHBA, TUBB6, NMB, EHBP1L1, HLA-DQA2, SELPLG, KCNMA1, SELENOK, NAPRT, TNFAIP3, PHLDA3, RETN, LAMP2, GPR137B, YBX1, OSTM1, CPE, ZEB2, BST2, NDUFB2, FGD2, GNB2, TSLIG1, PAG1, FYB1, CD37, SLC3A2, PTPMT1, CPVL, LY6E, CTSB, MME, COQ2, MYL12A, TRPV2, TXN, GSTO1, JPT1, PDK4, LAPTM5, GRB2, NECAP2, HCK, ACTR3, TMSB4X, ALDOA, CD86, GMFG, APIP, IL3RA, MYADM, CCR1, RARA, DRAP1, EMP3, GCA, HLA-DRB1, BSG, TFPT, AGRP, ADCY3, LMNA, TGM2, MPHOSPH6, ANXA5, OAZ1, BIN2, CKLF, ATOX1, CD14, USF2, TXNIP, PPIC, GTF3A, FPR1, AKR1B1, STAC, ACER3, CLEC2B, TMBIM1, CAPZA1, FLNA, COLGALT1, HLA-DPB1, APOL6, GPCPD1, DPP7, ATP1B3, PRDX1, SOAT1, RGS1, TM6SF1, CLEC4E, IER5, FNBP1, FGR, APOBR, BACH1, RAB7A, ALDH2, CIAO2A, RAB13, HADHB, ACOT7, PRNP, CD33, SMCO4, UBE2L6, RNASE6, SLC6A6, TIMP2, FHL1, MTPN, MYD88, GNPTG, BHLHE41, ARPC2, HLA-DRA, APBB1IP, M6PR, PSMB3, RGS19, PPT1, EVL, DNAJA1, CD81, SLC7A7, CCL3, ARPC5, GCHFR, CYP27A1, COX5B, SLFN11, CFD, ADPGK, SNX2, AP2S1, MACROH2A1, EMILIN2, PELI1, STK4, LRRFIP1, BNIP2, ASAP1, PTMS, RNF130, HSP90AA1, IFNGR1, NRIP1, SAP18, TMEM230, HLA-F, SNX10, PKM, ATP6V0D1, ESYT1, NENF, SNX3, CD300LF, PNPLA6, UQCR11, RAB31, CEACAM21, LEPROTL1, MT-ND2, ACKR3, MANF, MZB1, CST3, MOB1A, CARD16, LGALS1, CD52, ACTB, HEXA, PLA2G15, CRELD2, ZCCHC2, PARVB, LPL, SARAF, RBP4, LILRB3, CCL4, SAMSN1, HPGDS, AOC3, FUOM, SUMO3, ITM2B, CLIC1, VASP, MAP3K8, SLC35E3, VKORC1, H2AZ1, RHBDD2, MS4A6A, DOCK2, NDUFA1, SP110, PGK1, MRC1, GPI, NR4A2, PFN1, AQP9, DECR1, HSP90B1, CYBB, PTGER4, LRP1, ARL6IP5, TUBB2A, MGAT1, ARL6IP1, GBP2, CD99, NCKAP1L, UBASH3B, RTN4, SCCPDH, AIF1, S100A4, ACP5, CCNH, CTSD, LGALS3, ACTR2, SERPING1, THBD, DBNL, SDCBP, FCGR3A, DDIT4, KLHL6, ISG15, POMP, ANXA2, DUSP2, UBB, GALNT6, LEPROT, SECTM1, CES1, S100A10, SLC16A3, ABCG1, DOCK8, AP2M1, VCAN, SH3BP5, DOCK11, RENBP, FKBP5, CD68, IFIT3, ARRDC4, FMNL1, GUSB, OPN3, ADAM17, TGOLN2, EPSTI1, C3AR1, FABP4, RHOA, PARVG, RHOB, ALOX5, CD74, SIGLEC1, SIRPA, ZYX, ABHD5, HLA-DMB, FPR2, MCL1, DUSP1, AMIGO2, RPS27L, MS4A4A, KLF4, MARCO, SIRPB1, CYTIP, ADA2, PTAFR, TREM2, PTPN12, RGCC, ATP5F1E, ITGA5, UNC93B1, JAML, TREM1, SIDT2, PIK3AP1, B2M, NCEH1, ALOX5AP, MS4A7, MGST3, CD58, RAP1B, ARHGDIB, TBC1D10C, LPXN, LAMP1, PECAM1, CXCL16, ADAP2, SERF2, MARCHF1, C5AR1, PHACTR1, AGFG1, KCNE1, ARHGAP10, ARRB2, HLA-DQB1, MAFB, TMEM38B, FPR3, PRR13, OGFRL1, TCIRG1, OSBPL11, S1PR4, PEPD, LSP1, TGFB1, FBP1, LGALS9, GPNMB, CAPZB, CSGALNACT2, IFI30, JCHAIN, LIPA, ATP5MC3, IGSF6, FFAR4, TRIM22, CD164, PGD, ACO1, DAB2, CTSZ, MARCHF2, TBXAS1, SH3GLB1, ATP2B1, TOMM40, TNFSF13B, PROCR, EDEM2, ENY2, MIS18BP1, ABRACL, AHNAK, TYMP, GPRIN3, TMED10, CCL20, AKIRIN2, CXCR4, FCGR2A, CD163, ENG, PLIN2, WIPF1, TYROBP, OTUD1, VDAC1, PLEC, TFRC, TUBB, NICOL1, HK3, ARPC3, CTSA, SH3BGRL3, LAMTOR1, ARPC1B, MT-ND4L, NCF1, GLIPR1, SLCO2B1, PYGL, LYZ, LGALS3BP, CHML, PILRA, MT-CO1, PLD3, MICOS10, TRIM14, FCER1G, HSPA1B, DENND4C, SPI1, FXYD5, CEBPB, TPM3, YWHAB, CMIP, OLR1, CD63, PSMB9, PIP4K2A, HBEGF, SH2B3, MYO1G, FERMT3, PHLDA1, ERP44, FRMD4A, UQCRH, GPSM3, IL7R, VAT1, WDR1, SPCS3, GRN, REEP5, CAP1, SLC31A2, PLEK, FKBP15, TWF2, ARF6, RNASET2, HAVCR2, AKR1C3, MBD2, CTSC, GLB1, TMSB10, IRS2, IQSEC1, IRAK3, APOC1, FLVCR2, LAIR1, ANPEP, DOK2, VSIG4, YWHAH, PYCARD, RGS10, MCEMP1, PFDN5, MPP1, NUCB1, DOCK10, PLEKHB2, MMP19, CTSS, IFI6, KLF2, TIMP1, EVI2B, SLC47A1, PSMA7, EFHD2, VMO1, HLA-DQA1, ARHGDIA, CTSW, CYBA, POLD4, RNF13, TMEM50A, ITGAL, LAP3, GLDN, COMT, GSN, GPD1, MYDGF, DEFB1, THEMIS2, HLA-DPA1, DST, CTNNB1, ADGRE5, IFI27L2, PLBD1, CXCL5, TALDO1, PSAP, PLTP, GABARAPL1, CAPG, MAP2K1, CAMP, RND3, MNDA, ATP6AP2, GAA, HIGD2A, GLRX, IGFBP2, SRGN, IL1B, S100A6, KCNAB2, AAK1, MAN1A1, ROCK1, RMDN3, NOP10, TLN1, ARPC4, TRIM38, CYCS, TNFSF12, ADAMTSL4, PLXDC2, GPATCH11, PPARG, YWHAG, CFL1, YWHAZ, CASP1, GLIPR2, RAB5IF, LST1, ENPP4, RASGEF1B, TNNI2, STMN1, MFSD1, IRF8, VEGFB, SYK, CCDC88A, FAM3B, CHCHD10, IFNGR2, TLR4, ATP6V0B, SLC15A3, MT-ND5, CD53, MDH1, ANXA11, TAGLN2, PTPN6, ACTN1, BATF3, CXCL8, CCL18, IVNS1ABP, SLC19A3, MT-CO2, TSPO, IFI16, SDF2L1, EVI2A, KYNU, SPOCD1, LAT2, SVIL, MAP1LC3B, OPTN, TFEC, GLUL, SLC16A6, SMAP2, DDAH2, CXCL3, UCP2, BCL2A1, LAMTOR2, SLC35F6, RNH1, ADISSP, CLEC7A, PAK2, HNMT, CALR, PTPRC, CNPY3, OAS1, SEPTIN11, SLA, WAS, BLVRA, MYO9B, CRIP1, TGFBI, IL10RA, GLA, VDAC2, APOE, VGLL3, FAM89A, NCF2, STX11, PLAUR, MYL6, GAPDH, ZFP36L2, HPGD, FKBP1A, GPX4, GNS, BST1, AKR1C2, ACOT2, RNF213, COX6B1, LCP1, ADTRP, LRPAP1
